Gene lists read by software from the paper's tables and supplementary files (Rummagene). Names were converted to human gene symbols, whatever the organism studied; row order is not kept.

Genes (5): AKT1 EIF4EBP1 MTOR RPS6KB2 TSC1
Column: 12672_2022_497_MOESM1_ESM.docx-0-Overall
Caption: Supplementary material 1 (DOCX 553.5 kb)

Paper: PMC9130392
